Source: Rummagene, which extracts columns of genes from supplementary tables. Genes are given as human symbols even where the study used another organism, and not in the table's order.

Genes (17): CISH COL4A4 COL6A1 COL6A2 FOXC1 GDF6 GDNF HBB OPN1MW RAG2 SCNN1G SDHC SDHD SHOX SLC6A19 SLC6A20 TSC2
Column: 1752-0509-7-21.nxml--Gene_1
Caption: intercluster connections (Table 3). Under the PPP model the corresponding number is 0 (Table **5**)  Gene network top 20 significant connections PPP modelHBA1SHOXSDHBSCNN1BRAG1TSC1PITX2OPN1LWCOL4A3GDF3TERTTIRAPRETCOL6A3SLC36A2SLC6A19COL6A1

Genes (17): COL4A3 COL6A1 COL6A3 GDF3 HBA1 OPN1LW PITX2 RAG1 RET SCNN1B SDHB SHOX SLC36A2 SLC6A19 TERT TIRAP TSC1
Column: 1752-0509-7-21.nxml--Gene_2

Paper: PMC3663730
